Paper: PMC6450555
Source: Rummagene, which extracts columns of genes from supplementary tables. Genes are given as human symbols even where the study used another organism, and not in the table's order.

Column: v1.xml-TABLE_1-Disease
Genes (5): HTRA1 MMD NOTCH3 TREX1 TSHZ1

Column: v1.xml-TABLE_1-Gene
Genes (16): APP BRCC3 CCM2 CNNM2 CST3 EDNRA GSN GUCY1A1 HTRA1 ITM2B NOTCH3 RBBP8 RNF213 SOX17 TREX1 TTR
